Source: Rummagene, which extracts columns of genes from supplementary tables. Genes are given as human symbols even where the study used another organism, and not in the table's order.

Genes (987): TUBA4A NPTX2 VASH2 GADD45B FEN1 SIX4 PI3 PXYLP1 DIRAS3 ALPK3 KAT2B SLC7A7 DLX3 CD28 DOP1B ECM1 ACAA1 SLC5A1 SYTL4 MGLL S100A8 NDC80 AR SAMD14 PGPEP1 CENPK SPARC ZNF185 SPRR1B CMTM3 MAP2 VCAN ADORA2A NRP1 EVI2B KIF18B LAX1 USP2 TNS3 RNASEH2A SYNM CEP128 CAPN5 FAM13C NCAPD2 ZWINT IL10RA RDH12 GBP4 MAGED4 E2F1 RHOH SOD3 NECTIN3 INMT GZMK ST3GAL2 CACNB1 SPN C1QTNF6 SLC27A4 TIMP4 UBE2T IL36G OVOL1 CYBB ACBD7 PRF1 PLOD1 APOD PLEKHM1 SUV39H1 PRKCB TROAP SPAG5 IGSF6 RAB37 SIRPA NUSAP1 COL1A1 PLK2 MAGED4B PINK1 SCNN1D SPRR1A UBE2S ZNF367 CST7 LMNB1 CLEC10A S100A10 ARNT2 FHL1 C1orf115 CD6 NECAB1 TRPV3 SMC4 PLEKHN1 LILRB1 EMILIN1 SLC2A9 TONSL AXL SV2A DCLK3 CNIH3 SCARF2 GMPS MAP2K6 RASA3 DNM1 LIAT1 CD274 MYCN BCL6B ARHGAP30 ACSS3 ARHGEF37 ACAP1 NKX3-2 ADGRD1 FASLG TGM5 ZNF484 GGTA1 HSH2D KDELR3 CD226 OTOA CKS1B BRSK1 PHEX MYB TUBB2A INPP5F CREB3L4 TNFSF8 RNF125 PRIM1 CCN5 TIAM1 SORT1 MAMDC2 EHD3 LPAR6 ERCC6L MND1 RAET1E ENPP4 MBOAT2 TIMELESS DHRS1 KIF4A GLTP RASSF8 THEMIS2 TEDC2 IKZF1 AKNA FUT7 SLC39A14 LAMA4 CARMIL2 ABI3BP RAET1L SMAGP ADCY5 IL2RB CIMAP2 NOVA2 ITGA11 ZNF469 KRT78 OTUB2 LTB CD48 HIC1 RFC5 HMGB3 GRAMD1A SAMD3 IL1RN FERMT3 IL2RG CDCA3 MMP14 DENND2C DOK2 TRIM46 IL33R BAG2 PDCD1 SLAMF6 LPXN CST6 FUT8 SMPDL3A CTSV SP140 FKBP10 ADGRG5 RBM20 CDC20 CDH11 SPRY1 CABLES2 TRANK1 RFC2 JAK3 LAG3 SFRP2 FBXO5 ZGRF1 TAGAP CDO1 WDR76 MCM10 SLC2A10 AOAH ADAMTS4 CIITA BIRC5 AOX1 LCP1 SPRR2D COL6A3 CNPY4 CD27 LRRCC1 PTPRO SERPINH1 TK1 CCNB1 FREM1 PADI2 LYPD3 TTYH2 TNS1 FBLIM1 CPA4 ALPK2 PLXND1 CDT1 CD7 BEND7 ABCA12 STAT4 GPR137C IGFBP7 ANXA1 SYPL2 LY6E SECISBP2L LOXL1 DOCK2 DYSF SCIMP CD8A ENDOD1 SCEL ELN PTPRN2 RSPO3 TNFAIP6 TMEM263 P4HA3 CXCR1 CD2 PDE1A ZBTB47 RRAGD MXRA8 CSTA ACP5 LYNX1 GPSM3 MMP11 DEPDC1B DTL GPX8 COL5A1 CYP4F22 CALML3 SLC39A2 CD3G ZNF610 SIRPB1 OLFML2B SRPX KIF4B COL5A2 APOBEC3G STARD13 KRT23 FAM78A KALRN FAM25A SIGLEC5 RUMY2 PRSS27 PKIA ITGB2 PIK3R5 CEP152 POLE2 NLRC5 GIMAP2 KIF22 SIT1 CD96 NPW SLC4A3 LAT RCN3 ALOXE3 LIN9 ACSM3 GATA2 GZMA CXCL9 ZNF491 RUMY1 P2RY10 C1orf116 CDSN ICA1L BMP1 IDO1 MATN3 ARHGEF25 HPS3 ZNF620 BUB1B ETHE1 HLA-DMB CDC45 CD80 CHAF1A SEMA3G NTRK3 LOXL2 IL2RA ZDHHC2 LY9 RAD54B VSIG10L NLRC3 LGALSL GLIS3 SORBS1 TESPA1 SASS6 SIGLEC10 FLRT3 NBEA MMP2 MASTL CCL19 MX2 PLA2G4F BGN CD52 KLK8 RASAL3 PRRG1 RAB38 MYO18A NID1 MXD1 PLIN3 SASH3 CD200R1 FN1 CD37 MB RASGRF2 ARHGAP9 ACP7 NUP107 PCOLCE TNFRSF1B CERS4 MSX1 KRTDAP LIMD2 BOK MAGI1 CACNA1H PAX6 GPC4 ORC1 CXCL12 SEMA3A PLOD3 PYGM DUSP9 CPXM1 CD4 CENPL PPP1R12B KCNJ8 ITGAL B4GALNT3 XPNPEP2 H2AZ1 ITPR2 SBSN KPRP GZMM TOP2A COL6A2 HTR2B S100A16 HSPG2 CDC6 CALHM6 MINDY1 COBL NEMP1 PSMB9 NASP FANCB DCLK1 PTTG1 HHIPL1 FAP ICOS CCHCR1 N4BP2L1 ZNF568 CSTB GCOM1 CLEC3B HEYL PTPRC TMEM154 SELPLG APBB1 COL24A1 NAV3 CD3E ARHGAP45 KANK1 DDAH1 LY6G6C GINS2 TNFSF13B LAIR1 CCNA2 HTRA1 PCSK1 SMARCD3 AURKB P3H1 RAB10 CENPM NEIL1 SCG2 CHGB AHNAK2 NCKAP1L ADAP2 SMOX CD72 GFOD2 PIM2 DDIT4L PCNA HAVCR2 BBC3 THEMIS GPRIN3 CLIC3 FBN1 CENPH CILP DUOX1 TGIF2 DACT3 ZNF853 SLC15A3 PIGX COX7A1 SLC15A1 PIK3CG COL9A2 MYO1F KRT17 FYCO1 HPDL TMEM231 IKZF3 BDH2 CENPO PSRC1 AKT3 SDR9C7 TMPRSS13 FLG CCDC34 SLC19A2 CTHRC1 PTK6 GJB2 ME3 BCAT1 FAM161A MPZL3 GLIS2 POSTN EPN3 TRIP10 COL11A1 ERO1B ELOVL4 GPRASP1 MGP MEOX2 MYOZ3 RNF180 SLA2 P2RX4 COL3A1 MEX3B SERPINE2 IQCB1 HHEX NKAIN1 SPRR2G SORBS2 SKAP1 CILP2 DLX5 CDKN2C REXO2 ARHGEF10L BIN2 TBX21 WSCD1 KLRK1 IRF4 GAB3 TLR10 CNFN TRAF3IP3 CDC25C COL6A1 UCHL1 KRT14 LONRF1 KIF2C MCM5 CCNB2 NKG7 COL8A1 SELL BTK CLIC5 WAS GIPC1 KIF20A PGM5 CDR2L FAM81A SENP1 COL10A1 CD300A KCNK6 TMEM40 S100A12 KMO PRKD1 RENBP THSD1 HIGD1B ATL1 CAPS HIGD1A PKMYT1 CYTH4 LAT2 ANKRD22 TASL HSPB2 C20orf204 CST3 GBP6 AKTIP CNGA1 MITF TM4SF19 TOM1 CD180 TRAPPC6A CLEC4A SLA MCM3 C16orf54 USP1 CHST14 CD3D FGF7 CXCR6 CALU COQ8A PSTPIP1 ZNF530 ZBP1 DBF4 CORO1A RBPMS MXRA5 IL21R CYTIP RAD51 REEP2 KCND1 ARHGAP15 CD248 NAGK MYH11 PRUNE2 CIT NXPH3 ZC3H12D SERPINB3 DMKN MGAT4A RAC2 PRDM1 LMOD1 PLEK KNTC1 CD53 FYB1 SYCP2 CD300LF HRH2 LUM CYSLTR1 PRR16 SULT2B1 MTARC1 C3orf70 MFRP EFNA3 SLC6A14 HSPB7 GRHL3 LYZ NIBAN2 ITPKA KLC3 ADAMTS12 KLK10 CD247 GDPD3 GPR82 GRAP2 CTSK KLK6 NEK2 ATP8A1 TRNP1 HPGD IVL EPHA1 S100A1 MTFR2 ADAMDEC1 CRABP2 EME1 PRG4 GPR65 PCDH12 SLC8A1 KRABD2 TNXB HRNR P3H3 IRF8 SUSD3 NOX4 WDFY4 GPR171 VWA5A RHOD TPX2 THY1 DYNLT3 N4BP3 SARM1 PRC1 BHMT2 CCR5 GASK1B AKAP6 FAM171A1 CHL1 CXCL10 SLAMF1 VAT1 THBS2 LAMP3 HOMER2 FCHO1 ATP6V0E2 TIPE2 KCNMB3 FAM110D TLR9 PTPRJ ADAM12 ENPEP MCM2 BNIPL WNT5B HSPB6 S100A9 IGFLR1 SPOCK2 RUNDC3A KCTD17 SNX20 CCDC120 RAP1GAP IL17RB PGLYRP4 KCNC3 TMPO FAM107A CRTAC1 CDC42EP5 RNASE2 SRPK3 GBP5 ZNF831 COL1A2 ARSB CDH2 NUF2 LYVE1 TMEM79 PLCD1 ANO10 NSD2 SLC12A7 FMNL1 CEP120 OIP5 PPP1R16B METRNL SFRP4 AGAP2 DHRS11 KLK5 IL11 FGF13 MCM6 MAD2L1 CDK1 SLURP1 RECQL4 CENPN TYMP XKRX PXDN DCHS1 ADAMTSL4 KAZN PTGFR MCF2L RNF207 PLCB2 GPC6 ISM1 ACLY TBC1D31 TGM2 LCP2 ALDH1A2 VLDLR P4HA1 ORAI2 RNF222 ZNF365 RAB11A PIMREG C19orf38 PLD2 PYGL PIF1 AGT TMEFF1 TBXA2R SHISA4 FLNC MCAM CD36 DACT1 NSG1 PKNOX2 NCAPH ITM2A PPP2R2C ITK B2M IPCEF1 CHCHD10 ELFN1 SULF1 ZC2HC1C RNASE4 PALM PALMD PCLAF TSPOAP1 TYMS TIGIT JMJD7-PLA2G4B UBXN11 ETS1 CLDN11 DHFR PLAC9 PAQR5 KIF1C SNED1 DSC1 ANGPTL1 AEBP1 CCR6 SCHIP1 TGM3 STIL CLEC11A HAAO POLE SAMSN1 CTSZ NLRX1 CYSRT1 MIS18A GNGT2 D2HGDH CLIP1 GALNT6 EMCN LIMCH1 SLC5A10 EVI2A ADAMTS6 KIF15 CENPA SPARCL1 HLA-B CDCA7 HROB FAM174B RAB39B KLK9 CORO2B GALNT16 CXCR5 MYO5A TBC1D10C MYBL2 IL18 SNTB1 CRYBG2 APOBEC3D IGF1 IL12RB1 LAD1 CD24 ZNF582 PEAR1 DOK4 HLA-DQA2 ADGRA2 CPEB4 PHLDB3 HJURP CBX5 KIF11 HVCN1 MAPKAPK3 TMEM184A A2ML1 SDC2 LRIG1 HMGB2 GLIPR1 SAXO6 P4HTM TGM1 ZNF750 GPR132 PCSK5 KLK7 PHTF1 MME HCK CD84 MSH2 ZMYND10 BOC SLC19A1 F2R GDF11 HLA-DPA1 PDK4 TMEM97 TFEC CD86 TENM2 DSCC1 XRCC3 ABCB1 UBE2C CDCA5 GOLGA4 SVIP MFAP4 FNDC1 CD8B MAP4K1 RETREG1 GLT8D2 DUOXA1 IQCC SNX21 CCDC88A NIPAL1 PVRIG EGF DNALI1 TLR8 CCDC9B ST8SIA2 KRT16 PDE9A RFC4 TIPE3 CHAF1B PREX1 CBARP TRIM59 GINS1 GSDMA MCM7 DNAJC9 PARVG SIRPG LPL FXYD1 GAB1 PTPRCAP SCN1B CHPT1 BMERB1 GOLGA7B ESRP2 FOXM1 CDCA8 ASF1B PGM2L1 PLN GALNS CDA SEMA6B SLAIN1 CXCR3 CFP TCEAL7 LAMC1 KLHL23 CCDC102B TMEM156 NCF2 PYHIN1 ANK2 TNS2 BBOX1 LAMB1 SPATA6
Column: srep24927-s3.xls-tp53-wild_HPV--Gene
Caption: Supplementary Table S2

Genes (842): SIGLEC5 RASSF2 SPNS3 IGFBP6 FASLG PARP15 HRC MEF2B KALRN COTL1 SMTN CD96 FAP HTRA1 KLHL31 PXDN VGLL3 FMNL3 ULBP2 MYO1B LCP2 MCF2L TUBA8 ATP6V0E2 IGF1R IGFL2 BIN2 FLNC ACSM3 CD4 NID1 MYOM3 MECOM RUBCNL FSCN1 LAT TAGAP SORBS1 REPIN1 GAB3 TUBB3 GLIS3 GZMM ZNF540 BRIP1 FAM180A PMEPA1 ACAP1 LRRK2 CCR6 IL2RB RASGRP3 YAP1 SNED1 PVRIG RAB33A CERKL PLAC9 TESPA1 PIK3CG SLC16A4 MEI1 PLEKHM1 PI3 S100A10 NCR3 SCN4B SLC2A10 SUV39H1 TNFRSF1B ZFYVE28 NCKAP1L ADAM19 SIGLEC10 PAQR5 GSDME MAP4K1 PRKAR2B PRDM5 ADORA2A IGF1 MYOZ3 NIBAN2 CD79A SPHK1 KLHL5 RNF125 PCDH17 CXCR3 BEND6 ITGAL KCNA3 CYSRT1 DVL1 ZNF853 IGF2BP2 ARHGAP15 KIT LMOD1 PTK7 P2RY6 ZNF284 ACBD7 WDFY4 COL2A1 CMYA5 ADAMTS6 DAGLA GFI1 CAVIN3 TMPO LPXN MFAP2 LILRB1 GCSAM AKAP19 CYTH4 TBX1 CEACAM21 GZMB IQCN CD3D HSPA12A PRDM15 SPEG NDN HOMER3 VCAM1 ERCC6L THEMIS TESC LILRA5 CD84 CDSN LYRM9 LGALS7B FBN1 CRISPLD2 TNFAIP6 MME SVIP MAN1C1 KLK10 STC2 PPP1R16B ALDH1A3 SH3TC2 RAB31 PGR CIITA DENND2D ACKR1 WNK2 LTK LIMD2 INSYN1 VCAN KANK4 IRF4 ARTN PKP3 SH2D1B ADAMTS14 SCN1B TNNI2 CKM CACNB1 PARD3B CTTNBP2 MYOZ1 KIRREL1 DYSF MS4A1 COL12A1 SYNC SMPD3 EEF1A2 GIMAP2 LAT2 APOE MYBL1 LOXL3 GPC6 LBH FCGR2A FNDC1 CYTIP ENPP4 TFEC KMO LAIR1 HHIPL1 TET1 VAMP1 POLA1 HCK CD2 HTRA3 HLA-DOB DSG1 CARD10 PTN ALDH5A1 TIGIT ANK2 RAB42 KLK8 TNFRSF12A TRANK1 CD86 TMC7 SLC37A1 BTLA SARDH CHPT1 KLRB1 SUOX TUBB6 GPSM3 AKNA CALHM6 CCL5 TRAF5 IKZF3 CYP2J2 PHLDB2 TLR8 PTGFRN BMX ITK ASAH1 IL21R ZNF671 FGFBP1 SLC5A10 TXLNB TGM1 CXCR4 APOBEC3H PIM2 NUGGC BOK PTHLH PDK4 GLS2 ARL4D CD53 ZNF737 KLHL6 HCLS1 PLVAP CCL4 ACTA1 TLR10 P2RY10 SELP CD37 CCL2 C16orf54 APOC1 ALPK3 TSHZ3 SLPI TNFRSF17 SDK1 GNGT2 GPR132 LILRB4 SPARC CYP4X1 CD8B DOK2 ENO3 MLLT11 NCF1 FAM171A1 FPR2 FAM13C CEP152 LCP1 WNT7A FYB1 SULF1 PTPRC SP140 AFF2 IKZF1 TOX LRRC4B PARVG TMEM156 CD247 CHEK1 LGALS7 ITGB2 RASSF5 ZSCAN16 SFRP2 COL3A1 LTA CHPF GALNT6 AFF3 ENAH CYP27A1 SEMA5B F2RL1 ARHGAP32 GPX8 RDH5 SAXO6 FCRL5 KRT15 SIGLEC7 MAPK12 BMERB1 C11orf21 DOCK10 HSPB2 ADAMDEC1 TRAF1 SYNGR3 AOAH POSTN TMEM150C SYPL2 MTARC2 HES6 ABCB1 CLIC6 SEMA6B ZNF275 FSD1 LTB GPR84 GPR82 PSTPIP1 AJM1 PODNL1 PREX1 NCAM1 SLA HAAO SAMSN1 RAB37 SH2D1A ARK2C SYNM OBSCN AHNAK2 CEP120 SCPEP1 CYBB KIF3C BTK CXCR5 TNFSF13B PRUNE2 CH25H SHISAL2A IL16 PTPN22 TWIST2 SOWAHD CHST14 GPR65 TRAF3IP3 SLC8A1 MROH6 MMP13 SAMD14 TARP REEP2 C2orf81 CLEC10A LIF TRPV3 AREG JAKMIP1 GZMK SMOX MSC FERMT3 TRAPPC6A NR3C2 SPOCK2 SELPLG FAXDC2 NRP1 CD200R1 CD19 LYVE1 ADAM28 TNFRSF11A C2 ACVR1 IGFLR1 LMO4 ARHGAP9 RASAL3 CPZ C2CD4D ZNF831 OGN CD8A FHL1 RETREG1 FBLIM1 RENBP IL2RA FMNL1 IGSF6 DNMT1 SERPINH1 CTSG GRAP IL2RG MARCKSL1 IL4I1 CAP2 GMPR TRPV2 LYZ SIRPG CYSLTR1 CXCL9 CLCF1 LRIG1 NEMP1 POU2F2 TPPP3 RHOBTB1 SYNPO2L PTPN7 ZNF596 TNFRSF9 THBS2 HAVCR2 DMKN VASH2 SLURP1 MYL5 CD248 CD6 SLAMF6 ADPRHL1 DRAM1 ADGRG5 TLR9 SOD3 FOXD4 ETS1 PIK3R5 MPP7 S100A1 CLDN11 ARHGAP25 RIPPLY3 SMARCD3 ZNF717 PCDHB5 KCNIP2 GPR4 DTHD1 SPOCK1 COL24A1 SLC13A4 MS4A7 CD226 MMP3 STAT4 CD276 PDLIM7 IL10RA NAAA HSH2D SLC14A1 CAST ITGA4 CORO1A CNTNAP1 CTLA4 SLC39A14 PTGDS APOBEC3G FSTL3 SUSD3 TICRR ZNF823 CD300A CLEC17A RAB39B SACK1A TLR1 FADS2 BANK1 PTPRCAP TNFSF8 NLRC3 ID2 ZC4H2 FCRL3 ATP8A1 FAM3B GFRA1 CPXM2 GNG7 SH2D2A SIGLEC14 P2RY8 GYPC S1PR4 ARHGAP11B RHOH ITM2A PLCB2 CD3G CXCL12 KEL SHF IL18BP PADI2 FXYD1 GPR18 SGCA FYN TUBA4A DCBLD1 TMEM98 PCED1B SHISA4 SPN GRM2 LAG3 LRCH2 PTPRO NOSTRIN CCDC18 MAP2K6 PTGIS DOCK2 PARM1 SATB1 SP4 FGF7 KLC3 TMEM200A GZMH SPRY1 CRACD NKG7 REXO2 ACTN1 P4HA3 SASH3 ITGB4 SATB2 SLC25A53 FCMR NFAM1 KLF10 SCG2 KRTDAP ABCA9 LYPD6 CLIP1 KRT14 GPRIN3 COX7A1 KLRD1 PCCA UBD MATN3 ARHGAP45 SAMD3 SOX4 OXER1 PAQR8 CD52 RHOD INHBE ARHGEF25 SLAMF8 APOD NFE2L3 TBX21 PRKCB SRPX ALOX12 CPA4 CYP26B1 RGS20 EXT1 SLC27A4 EHD2 TNS1 CXCL13 CTHRC1 COL1A2 JAK3 TMC8 PDGFB PYHIN1 PIK3AP1 CD3E ATP2A1 NT5E DERL3 SLC7A7 TGM2 DMD RAC2 COL5A1 SPIB ZNF583 PXN CFP AGT HNMT TNNT3 BCL2 PROCR EOMES ZNF879 CD27 HRH2 RAI2 WAS ARHGAP11A PYGL PIK3R3 FCER1G KIF21B NIPAL1 AGAP2 SOCS1 RUNX3 B2M SLC25A4 MGAT3 MSX1 ZAP70 ZBTB47 GRAP2 CCR5 CD22 PDE6G SH2D3C STK10 ARHGAP26 RCN3 PDCD1 CRAT HVCN1 DACT3 PIK3R6 MCAM HLA-DMB GPR153 SFRP4 SNTB1 SRGN CD48 IRF8 SLA2 N4BP2L1 CMKLR1 PGPEP1 ALKBH7 PRSS23 TNFRSF4 GBP4 TENT5B FKBP10 FAM107A TIPE2 ERO1B HSPB6 SNX20 FAM78B POU2AF1 SLAMF7 ADGRD1 SOX11 IL34 FLT4 LY9 SKAP1 CACNA1H COL1A1 CCL19 CCR1 CLGN ANGPTL6 PLEK SSBP2 ZC3H12D TRAT1 CD80 THY1 BGN P3H3 TXK IFI30 CXCR6 KLK11 CTSL ZNF470 CENPI SHMT1 ADAMTS15 CD7 EVA1A DNASE1L3 CNTN4 CA2 XCL2 PRF1 NAV1 PTPRJ SIT1 SYDE1 DOK5 GASK1B PSMB9 MEIS3 NFKBID EVI2B LAX1 TMT1A CHGB ASF1B TBC1D10C BHMT2 STAMBPL1 EYA2 CSPG4 ACY3 APOBEC3D CACNA1C APCDD1L EVI2A BMF PLXNC1 C19orf38 CD300LF CPXM1 LCK CDR2L SH2D5 TTC7B TIFAB RARB KCNAB2 CBARP FAM78A FN3K SEMA3G CLEC4A SLAMF1 ASPM C10orf67 TASL SIGLEC1 SNX10 ICOS FBXO43 C1S THEMIS2 PLEC ARHGEF37 COL15A1 UBASH3A GGTA1 KLRK1 FRAS1 CST7 CD28 GZMA LTC4S HLA-DPA1 CCL21 SRPK3 TGFB1I1 PBX1 JPH2 AKAP5 FGD3 ARHGAP30 INHBA PLK2 CCR7 CRTAM MGAT4A ZBP1 MMP1 LAPTM5 GCNT2 XCL1 OBSL1 MSX2 TMEM79 MMP2 CD180 CARMIL2 TTF2 FOXP3 CACNA1D IL12RB1 FOSL1 LYL1 ST8SIA4 MFRP AKAP6 PCDHB16 CD72 DOK3 HLA-DQA2 HSPB7 KRT17 LRRC17 FNDC5 WIPF1 NRROS ENDOD1 MYO1F RASD1 FRZB CPNE5 PLA2G2D VOPP1 FCGR1A APBB1 STXBP6 SELL MYB NPDC1 LIME1 GPR171 HHEX ITGAM IPCEF1
Column: srep24927-s3.xls-tp53-wild_HPV-Gene
Caption: Supplementary Table S2

Paper: PMC4842993 (part 3 of 3)
